Paper: PMC11678440
Source: Rummagene, which extracts columns of genes from supplementary tables. Genes are given as human symbols even where the study used another organism, and not in the table's order.

Column: insects-15-00966.nxml-Table_2-KO_Name
Genes (11): ARRB2, CAMK2B, CNGB1, GNAQ, GNB1, GNG13, GUCY2F, ITPR1, PRKCA, SMC1A, TRPC4
